Paper: PMC10833472 (part 1 of 3)
Gene lists read by software from the paper's tables and supplementary files (Rummagene). Names were converted to human gene symbols, whatever the organism studied; row order is not kept.

Column: pwad039_suppl_supplementary_materials.pdf-7-Unnamed_93
Genes (6): TBXT TEK TGFBR1 TNFRSF10B TNFRSF11B XPR1

Column: pwad039_suppl_supplementary_tables.xlsx-Table_S1-Unnamed_2
Genes (393): AACS ABL2 ACACA ACAP1 ACAT1 ACCS ACCSL ACSL4 ACSS2 ACTL10 ADAMTS4 ADAMTS9 ADGRA1 ADGRE5 ADGRG1 ADGRG5 ADGRG7 ADORA2B AFMID ALAS1 ANGPTL7 ANGPTL8 ANKRD53 ANP32E APELA APOA5 APOBEC3C ARHGAP30 ARHGAP4 ARHGAP9 ARL14EP ARL4A ARMCX1 ATP1A3 ATP2A3 ATP4A ATP6V0E1 B3GNT7 B4GALT4 BAIAP2L1 BATF BCKDHA BCL11B BCL2A1 BCO2 BEX1 BRSK2 BTNL9 BUD13 C15orf61 C8orf88 CACNA1A CACNA2D4 CADM4 CAMP CARMIL2 CASP10 CCDC120 CCDC170 CCDC69 CCDC86 CCDC9B CCL24 CCL5 CCND2 CCR2 CCR5 CD101 CD160 CD200 CD34 CD3D CD3E CD3G CD40 CD40LG CD5 CD6 CD69 CD8A CD96 CDH4 CDKN2B CEACAM20 CEMIP CFAP74 CFTR CGA CHIT1 CHST11 CLEC2D CLMP CLRN2 CNOT1 CORO1A CPA4 CPA5 CRABP1 CRP CRTAM CSF2RB CSF3R CST7 CSTA CXCL1 CXCL8 CXCL9 CXCR1 CXCR3 CXCR6 CYP21A2 CYP51A1 CYP7A1 CYTH4 CYTIP DBF4 DBNDD2 DDX25 DGKA DHCR7 DLG3 DPEP1 DSP EAF2 EFEMP2 EGF ELF3 EMX1 ENO2 ERBB4 ERRFI1 ESM1 ETV6 F13A1 FABP5 FASLG FCRL6 FERMT3 FES FGG FGR FKBP14 FMNL1 FOXD1 FOXO3 FRAT2 FRMD1 FRMPD3 FSIP2 FSTL1 FSTL4 FZD10 GABRR3 GALK1 GATA6 GCNT1 GDA GFI1 GFRA3 GIMAP2 GLIPR2 GNLY GPHB5 GPR132 GPR171 GPR174 GPR35 GPR68 GPR84 GRAP2 GRXCR2 GZMB HAND2 HAPLN3 HIVEP3 HK3 HMGCR HMGCS1 HOPX HPCAL4 IFNG IGF2BP3 IKZF1 IKZF3 IL12RB1 IL27RA IL2RG IL34 INSL6 IP6K3 ITGA7 ITK ITPRIPL1 JAKMIP1 JAM2 JCHAIN JPH1 KCNA3 KCNG2 KDM1B KIF21B KLRD1 KRT23 KRTCAP3 LAT2 LAX1 LBH LBP LBR LCN2 LCP1 LDHB LGI2 LIF LIPE LPIN3 LRRC74A LRRC8C LSP1 LTB LTF MADCAM1 MAG MATK MBTD1 MEGF6 MGAM MGAM2 MIOX MMP25 MMP9 MROH6 MSC MSMO1 MYH10 MYO1G MZB1 NBEAL2 NCF1 NCF4 NCOR2 NCR3 NDN NFE2 NKG7 NLRC3 NLRP12 NLRP3 NMBR NMRK2 NMUR1 NOD2 NPAS2 NPC1L1 NT5C1A NUDT19 OLFM4 P2RY10 PADI4 PANX2 PARPBP PAX1 PCDHB7 PCNX2 PCSK1N PCSK9 PDE4B PDILT PDZK1IP1 PGLYRP1 PGR PIGH PIK3CG PLEK PLPP5 PLPP7 POLR1D POU2AF1 POU2F2 PPFIBP2 PPP2R3A PRDM1 PRG4 PRKCQ PROK2 PRR15L PSMB9 PSTPIP1 PTGDR PTPRC PTPRCAP PTX3 PZP RAC2 RACGAP1 RASAL3 RASGRP1 RASL10B RASSF3 RBMS1 RCL1 RDH11 RDH13 RHOF RTN2 S100A4 S100A8 S100A9 S100P SASH3 SC5D SCGB1A1 SCNN1B SDS SELENOI SELL SERPINA12 SERPINA2 SESN2 SETD6 SH2D1A SH3RF2 SHOC1 SIK3 SIRPG SKAP1 SLA2 SLAIN1 SLAMF1 SLAMF7 SLAMF8 SLC12A3 SLC14A1 SLC16A12 SLC27A5 SLC2A6 SLC38A2 SLC45A1 SLC6A4 SMIM33 SNORC SNX25 SOCS3 SP140 SQLE SREBF2 SRL ST8SIA4 STEAP4 SULT1C2 SULT2B1 TAGAP TBC1D10C TBX21 TES TGM2 THBS4 TIGIT TK1 TLE3 TMC4 TMC8 TMEM54 TNFRSF4 TNFSF13 TNFSF14 TNFSF15 TNMD TOP6BL TPPP TRAF3IP3 TRAT1 TREML4 TRIB3 TRIM55 TRIM72 TRPM2 TSHR TSPAN15 UBASH3A UBD ULK1 UNC5CL VAV3 VCAN VMA22 VSIG1 VSIR WNT7A ZNF618 ZNF683 ZNF816 ZPR1

Column: pwad039_suppl_supplementary_tables.xlsx-Table_S3-Table_S3_DEGs_of_each_cell_type_between_aged_and_young_livers
Genes (2142): A1BG AACS ABCA1 ABCA13 ABCA6 ABCA8 ABCA9 ABCB11 ABCB4 ABCC3 ABCC6 ABCC9 ABCD3 ABCF1 ABHD17B ABHD3 ABHD6 ABI1 ABI2 ABL2 ABR ABTB3 ACACA ACAD10 ACADS ACADSB ACADVL ACAT1 ACER3 ACLY ACMSD ACO1 ACSBG1 ACSF3 ACSL4 ACSM1 ACSM3 ACSS2 ACSS3 ACTA2 ACTB ACTG1 ACTN1 ACTN4 ADAMTS12 ADAMTS13 ADAMTS14 ADAMTS3 ADAMTS9 ADAMTSL1 ADAMTSL2 ADAMTSL3 ADAMTSL4 ADARB1 ADCY9 ADGRB3 ADGRF5 ADGRG6 ADGRG7 ADGRL3 ADGRV1 ADH4 ADK ADRA1A ADRA1B ADRB2 AFAP1 AFAP1L1 AFF1 AFF3 AFG2A AFG3L2 AFMID AGFG2 AGMO AGO2 AGXT AHCY AHCYL2 AHI1 AIM2 AK4 AKAP1 AKAP12 AKAP13 AKAP6 AKAP9 AKNA AKT2 AKT3 ALAD ALAS1 ALB ALCAM ALDH1A1 ALDH1A2 ALDH1L1 ALDH4A1 ALDOB ALG5 ALOX12 ALPK1 ALPL AMPD2 ANAPC5 ANGEL2 ANGPT1 ANKH ANKIB1 ANKRD11 ANKRD12 ANKRD26 ANKRD44 ANKRD62 ANKS1A ANKS3 ANKZF1 ANO1 ANO10 ANO3 ANO6 ANPEP ANTXR1 ANTXR2 ANXA3 ANXA4 ANXA6 AOPEP AOX1 AP1B1 AP3S1 AP4E1 APCS APLP2 APOA2 APOA5 APOC1 APOC2 APOL6 APP APPBP2 AQP9 AR ARAP2 ARB2A ARF3 ARFGAP2 ARFGEF3 ARFIP1 ARG2 ARGLU1 ARHGAP10 ARHGAP12 ARHGAP15 ARHGAP17 ARHGAP24 ARHGAP26 ARHGAP31 ARHGAP35 ARHGAP42 ARHGAP5 ARHGAP6 ARHGDIB ARHGEF10 ARHGEF10L ARHGEF12 ARHGEF28 ARHGEF3 ARHGEF7 ARID1B ARID2 ARID4A ARID5B ARL14EP ARL4D ARRB1 ARRDC3 ARSB AS3MT ASAP1 ASAP2 ASB3 ASCC1 ASPA ASTN2 ASXL1 ASXL2 ATAD1 ATE1 ATF2 ATF5 ATF6 ATG13 ATG2B ATG4B ATG5 ATG7 ATIC ATL3 ATM ATOSA ATP10A ATP11A ATP13A4 ATP1B1 ATP2A2 ATP2B1 ATP2B2 ATP2B4 ATP5F1A ATP5F1B ATP5PO ATP6V0D2 ATP6V1C2 ATP8A1 ATRNL1 ATXN10 ATXN2 ATXN7 ATXN7L1 AVL9 AZGP1 AZIN1 B2M B3GALNT2 B4GALT1 B4GALT5 BABAM2 BACE2 BACH1 BACH2 BAG5 BAIAP2 BAIAP2L1 BBS9 BCL2 BCL2L1 BCL2L13 BCL6 BCO2 BCR BDP1 BGN BHLHE40 BICD1 BKGD BLMH BLNK BLTP3A BMAL1 BMF BMP6 BMPR2 BNIP2 BOD1L1 BORCS5 BRD4 BTAF1 BTBD9 BTN2A1 BTN3A2 BTNL3 BUD13 C12orf75 C2 C21orf91 C2CD5 C5 C6 C7 C8A C9 CAB39 CACHD1 CACNB2 CADM1 CADM2 CADPS2 CALR3 CALU CAMK1D CAMK2D CAMK4 CAMKMT CAMSAP1 CAMTA1 CANX CAPN2 CAPZA1 CARMIL1 CARS1 CARS2 CASP4 CAST CBLB CBX1 CCAR1 CCBE1 CCDC125 CCDC134 CCDC141 CCDC149 CCDC18 CCDC66 CCDC68 CCDC69 CCDC7 CCDC82 CCDC88A CCM2 CCN1 CCNH CCNJL CCNY CCS CCSER2 CD109 CD163 CD164 CD19 CD244 CD2AP CD36 CD44 CD46 CD47 CD55 CD5L CD74 CD79B CD80 CD81 CD86 CDAN1 CDC42BPA CDC42SE2 CDH19 CDH4 CDIN1 CDK12 CDK17 CDK3 CDK5RAP2 CDK5RAP3 CDK6 CDK8 CDKAL1 CDS2 CEMIP2 CENPC CEP112 CEP120 CEP135 CEP162 CEP350 CEP68 CERS6 CERT1 CES2 CFAP251 CFAP92 CFDP1 CFHR5 CFLAR CGGBP1 CGNL1 CHD1 CHD1L CHD9 CHI3L1 CHKA CHLSN CHM CHORDC1 CHST11 CHST15 CHSY1 CIRBP CIROZ CKAP2 CLASP1 CLASRP CLCN5 CLEC16A CLEC2D CLIC4 CLINT1 CLIP1 CLK1 CLK2 CLMN CLN3 CLOCK CLTC CLUH CLYBL CMAS CMC2 CMSS1 CMTM4 CMTM6 CMTM8 CNKSR2 CNN3 CNOT1 CNOT2 CNOT4 CNTFR CNTN5 CNTROB COBL COG3 COG4 COG6 COL11A2 COL12A1 COL1A2 COL24A1 COL25A1 COL4A1 COL4A2 COL6A3 COLEC12 COLQ COMMD1 COMMD10 COPA COPB1 COPS7B COQ10B CORIN COX10 CP CPD CPEB3 CPED1 CPN1 CPNE8 CPPED1 CPQ CPS1 CPT1A CR1 CRAT CRBN CREB3L2 CRELD2 CRIM1 CRISPLD2 CRP CRY1 CSDE1 CSNK1A1 CSNK1D CSRNP3 CSRP2 CSTF3 CTBP2 CTDP1 CTIF CTNNA3 CTNND1 CTNND2 CTSB CTSD CTSF CTSL CUL1 CUL4A CUL5 CUX2 CYB561A3 CYC1 CYP17A1 CYP27A1 CYP2C18 CYP2C8 CYP2C9 CYP2E1 CYP2U1 CYP3A4 CYP3A43 CYP3A7 CYP51A1 CYP7B1 CYRIA CYRIB CYSLTR1 CYTH1 D2HGDH DAAM1 DAAM2 DAB1 DAB2 DAG1 DAPK1 DAPK2 DCAF1 DCAF10 DCAF5 DCBLD1 DCP1A DDAH1 DDI2 DDIT3 DDIT4 DDX10 DDX31 DDX39B DDX3X DDX42 DDX5 DDX52 DDX6 DDX60 DECR1 DENND4A DGAT1 DGCR8 DGKH DHODH DHRS3 DHTKD1 DHX15 DHX36 DHX58 DICER1 DIP2C DIPK2A DIS3L2 DIXDC1 DLD DLG1 DLG2 DLG3 DMAC2 DMGDH DMXL2 DNAH14 DNAH6 DNAH9 DNAJC1 DNAJC13 DNAJC3 DNAJC5 DNAJC7 DNASE1L3 DNHD1 DNM3 DOCK1 DOCK11 DOCK2 DOCK4 DOCK5 DOCK7 DOCK8 DOP1A DPF3 DPH2 DPH5 DPH6 DPP6 DPY19L3 DPYD DSCAM DSP DSTN DUSP10 DUSP16 DYM DYNC1I1 DYSF DZANK1 EAF2 EAPP EBF1 EBNA1BP2 ECHDC2 ECHDC3 ECHS1 ECI1 ECPAS ECSIT EDA EDEM3 EEA1 EEF2K EEPD1 EFCAB7 EFCC1 EFNA5 EFTUD2 EGR1 EHBP1 EHF EHMT1 EIF2AK2 EIF2AK3 EIF2S2 EIF3A EIF3D EIF3E EIF3H EIF4A2 EIF4EBP1 EIF4G1 EIF4G2 EIF4G3 EIF5 EIPR1 ELF1 ELL ELMO1 ELOA ELOVL2 ELOVL6 ELP4 EMILIN1 EMSY ENKD1 ENPEP ENPP2 ENSA ENTPD4 EP300 EPAS1 EPB41L2 EPC1 EPC2 EPG5 EPHA3 EPHA6 EPS15 EPS8 EPSTI1 ERBB4 ERBIN ERCC6L2 ERCC8 ERLEC1 ERN1 ERO1B ESF1 ESR1 ESR2 ESRRA ETNK1 ETNK2 ETS1 ETS2 ETV5 ETV6 EVL EXOC2 EXOC5 EXT1 EXT2 F12 F13B F2 F8 F9 FAAH FAF1 FAM117B FAM120B FAM168A FAM193A FAM20A FAM227B FAM3C FAM76B FAM78B FARP1 FARP2 FARS2 FAXDC2 FBH1 FBP1 FBXL17 FBXL5 FBXL7 FBXO11 FBXO25 FBXO31 FBXO42 FBXW7 FCER2 FCRL1 FCRL6 FDX1 FGB FGD3 FGD4 FGF12 FGF14 FGFR1 FGFR2 FGG FGL1 FGR FHIT FIGN FILIP1 FILIP1L FIP1L1 FKBP5 FLI1 FLNB FLRT2 FMN1 FMNL2 FMO5 FN1 FNBP1 FNBP1L FNDC3A FNDC3B FNDC4 FNIP2 FOCAD FOXK1 FOXN2 FOXO1 FOXO3 FPGS FREM1 FRMD4B FRRS1 FRY FSCN1 FST FTCD FTO FYN G3BP1 GAB2 GABBR2 GABRG3 GALNT11 GALNT14 GALNT18 GALNT2 GAPVD1 GAREM1 GAS7 GASK1A GATA4 GATAD1 GATAD2B GBA3 GBE1 GBF1 GBP3 GCAT GCN1 GDNF GDPD4 GEM GET4 GFPT1 GHR GIGYF2 GIMAP7 GINM1 GK GLDC GLI2 GLUL GLYAT GMDS GNAL GNAS GNAT3 GNE GNL3 GOLGA4 GOLGB1 GOLPH3L GOLT1B GOT1 GPATCH8 GPC5 GPC6 GPCPD1 GPHN GPI GPM6B GPR108 GPR137B GPR155 GPRIN3 GPSM1 GPT GRHPR GRIA4 GRIK4 GRK4 GRK5 GSAP GSE1 GSR GSTM5 GSTZ1 GTF2B GTF2I GUCY1A1 GUCY1B1 HADH HDAC5 HDAC9 HDLBP HECTD1 HECTD2 HEG1 HELB HELQ HERC1 HERC4 HERC5 HERC6 HERPUD2 HEXB HGF HIBCH HIP1R HIPK2 HIPK3 HIVEP3 HK3 HLA-B HLA-DRA HLA-F HLCS HLF HLX HM13 HMBOX1 HMCN1 HMGCL HMGCR HMGCS1 HNRNPA2B1 HNRNPD HNRNPK HNRNPM HNRNPR HNRNPU HOOK3 HPD HPS5 HRG HSD11B1 HSD17B12 HSD17B3 HSDL2 HSP90AA1 HSP90B1 HSPA12A HSPA14 HTR7 HYCC2 HYOU1 IARS1 IARS2 IBTK IDI1 IDO2 IFFO1 IFI27 IFI30 IFI44 IFI44L IFIT3 IFNGR1 IGF2BP2 IGF2R IGFBP1 IGFBP2 IGFBP5 IGFBP6 IGFBP7 IKBKG IL16 IL1R1 IL1R2 IL1RAP IL1RN IL34 IL6R IL7 IL7R ILKAP IMMP2L IMPA2 INO80 INPP4A INPP4B INSL6 INSYN2A IP6K2 IRAG1 IRAG2 IRAK2 IRF2 IRF4 ISM1 ITCH ITFG1 ITGA4 ITGA8 ITGA9 ITGAL ITGAM ITGAV ITGB1 ITGB2 ITGB5 ITIH4 ITK ITPK1 ITPR1 ITPR2 ITPRID2 ITSN1 ITSN2 IVD IVNS1ABP IWS1 JAK1 JAK2 JARID2 JAZF1 JMJD1C JUN JUP KALRN KANK1 KANSL1 KANSL3 KAT2A KATNBL1 KCMF1 KCNAB2 KCND3 KCNIP2 KCNIP3 KCNJ15 KCNJ3 KCNK17 KCNMA1 KCNT2 KDELR2 KDM2A KDM4B KHDRBS1 KIAA0040 KIAA0232 KIAA0513 KIAA0825 KIAA1217 KIF13A KIF13B KIF6 KIFC3 KLF12 KLF15 KLF3 KLHL28 KLHL29 KLHL3 KMT2C KMT5B KNG1 KPNA1 KPNA3 KPNA6 KTN1 KYNU L3MBTL4 LACTB LAMA2 LAMB1 LAMB2 LARGE1 LARP1 LARP1B LARS1 LAX1 LBP LCOR LCORL LCP2 LDAH LDB2 LDHA LDLR LDLRAD3 LDLRAD4 LEPR LETMD1 LGI4 LHPP LHX2 LIFR LIMA1 LIMK2 LIMS2 LIN52 LMBR1 LMBRD1 LONP2 LOXHD1 LOXL2 LPCAT3 LPGAT1 LPIN3 LPL LPP LRBA LRCH1 LRCH3 LRIG1 LRMDA LRP1 LRP1B LRP4 LRRC28 LRRC74A LRRC8C LSP1 LSS LTBP1 LTN1 LUC7L2 LUC7L3 LVRN LYN LYPLAL1 LYST M6PR MACROD1 MAF MAGI1 MAGI2 MAGT1 MAMDC2 MAN1A1 MAN1A2 MAN1B1 MAN1C1 MAN2A1 MANBA MAOB MAP2K1 MAP2K5 MAP3K13 MAP3K2 MAP3K20 MAP3K3 MAP3K4 MAP3K5 MAP3K6 MAP3K8 MAP4 MAP4K4 MAP7 MAPK8 MAPKAP1 MARCHF3 MARCHF6 MARCHF7 MARK3 MAST2 MAST4 MATCAP1 MATN2 MB21D2 MBNL1 MBNL2 MBOAT1 MBTD1 MCC MCF2 MCM7 MCOLN1 MCPH1 MCRIP2 MCTP1 MDFIC MDGA1 MDGA2 MDM2 MDM4 ME2 ME3 MED15 MED17 MED23 MEF2A MEF2C MEIS1 MEIS2 MERTK METAP2 METTL14 METTL15 MFN1 MFSD1 MFSD2A MGAT5 MGAT5B MGLL MGMT MGRN1 MIB1 MICAL2 MICU1 MICU2 MICU3 MIPOL1 MISP MITF MKLN1 MLLT10 MLXIPL MOCOS MON2 MORF4L1 MORF4L2 MPC1 MPHOSPH8 MPP7 MRC2 MROH1 MRPL39 MRPS27 MRPS31 MRPS34 MRPS6 MRTFA MRTFB MSH3 MSMO1 MSN MTA3 MTARC2 MTDH MTG1 MTG2 MTHFD1L MTHFD2L MTIF2 MTMR10 MTSS1 MTUS1 MTUS2 MVD MX1 MYCBP2 MYH10 MYH9 MYLIP MYO18A MYO19 MYO1B MYO1D MYO1E MYO5A MYO9A MYRIP NAA16 NAA25 NAA35 NAA50 NAAA NABP1 NADK NALF1 NAPG NAT10 NAV1 NAV2 NAXD NBAS NBEA NBEAL2 NBN NBR1 NCK1 NCK2 NCKAP5 NCKIPSD NCOA1 NCOA2 NCOA7 NCOR1 NDFIP1 NDRG1 NDUFA13 NDUFS4 NECTIN3 NEDD4L NEDD9 NEK6 NEK7 NELFCD NFAT5 NFATC2 NFE2L1 NFIA NFIB NFIC NFIL3 NFKB1 NFKBIA NFKBIZ NFYC NGFR NHS NHSL1 NID1 NIPBL NIPSNAP2 NISCH NIT2 NKD2 NKIRAS1 NKTR NLK NLRC5 NLRP3 NLRX1 NOL8 NOTCH1 NPAS2 NPC1L1 NPHP3 NPLOC4 NPR1 NPR3 NR1D2 NR1H4 NR2F2 NR3C1 NR4A1 NR4A3 NR5A2 NR6A1 NRBP2 NRF1 NRG1 NRG2 NRG3 NRG4 NRP1 NSD1 NSMCE2 NT5C2 NTF3 NTN1 NTN4 NUCB2 NUCKS1 NUDCD3 NUDT3 NUP153 NUP160 NUP210 NUP98 NVL OCIAD2 OCLN OGDHL ONECUT1 OPA1 OSBPL11 OSBPL1A OSBPL6 OSBPL8 OSBPL9 OSER1 OSGIN2 OSMR OSTC OTUD4 OXER1 OXR1 P2RX4 P4HA1 PACS1 PACSIN2 PAEP PAFAH1B1 PAH PALLD PALM2AKAP2 PAM PAMR1 PAN2 PAN3 PANK3 PAPOLA PAPSS2 PARD3 PARD3B PARN PARP14 PARP15 PARP8 PARVB PAX5 PAXBP1 PBLD PBX1 PC PCCA PCDH7 PCID2 PCK1 PCM1 PCMTD1 PCOLCE2 PCSK6 PDCD11 PDE1C PDE2A PDE3A PDE3B PDE4B PDE4D PDE5A PDE7B PDE8A PDGFD PDGFRA PDIA5 PDIA6 PDK4 PDLIM1 PDLIM5 PDSS2 PDXDC1 PDZD2 PDZD8 PDZRN3 PEAK1 PEG3 PELI2 PELO PEPD PER1 PER2 PER3 PEX3 PGGHG PGGT1B PGM3 PHACTR2 PHACTR4 PHF20 PHF20L1 PHF21A PHIP PHKA1 PHKA2 PHLDB1 PHLDB2 PHLPP1 PI4KA PIBF1 PICALM PID1 PIGL PIH1D2 PIK3R1 PIK3R4 PIM1 PIP4K2A PIPOX PITPNB PITPNC1 PITPNM1 PITRM1 PIWIL2 PJA2 PKHD1 PKHD1L1 PKN2 PKNOX1 PKNOX2 PKP4 PLA2G15 PLA2G2A PLA2G4C PLA2G6 PLAC8 PLCB1 PLCE1 PLCG2 PLD1 PLD3 PLEKHA5 PLEKHA7 PLEKHH2 PLET1 PLIN5 PLPP1 PLPP5 PLS1 PLS3 PLSCR2 PLXNB1 PNISR PNKD PNN PNPLA7 PNRC1 POLA1 POLR1B POLR1C POLR3G PON3 POR POU2F1 POU2F2 PPARA PPARG PPARGC1A PPARGC1B PPFIA1 PPFIBP1 PPFIBP2 PPHLN1 PPIA PPIP5K2 PPM1E PPM1H PPM1L PPP1CB PPP1R12B PPP1R13B PPP2R2A PPP2R2B PPP2R3A PPP2R5A PPP2R5C PPP2R5E PPP3CA PPP3R1 PPP4R3A PPP4R3B PPP6R2 PRDM5 PRDM8 PREX2 PRG4 PRKAG2 PRKCA PRKCB PRKCE PRKG1 PROSER2 PRPF40A PRPF8 PRRC2C PRSS53 PRSS55 PSAP PSD3 PSMC5 PSMD1 PSMD12 PSMD14 PSME4 PTBP3 PTCH2 PTEN PTER PTGES3 PTGR1 PTK2 PTK2B PTP4A1 PTPN1 PTPN22 PTPN4 PTPN9 PTPRA PTPRB PTPRG PTPRJ PTPRK PTPRM PTS PUF60 PUM2 PUS1 PWWP3A PYROXD2 PYURF PZP QSOX1 QTMAN R3HCC1L R3HDM1 RAB10 RAB11FIP3 RAB24 RAB3GAP1 RAB3GAP2 RAB6A RAB7A RABGAP1L RACK1 RAD51B RAD54L2 RAF1 RAI14 RALGAPA2 RALGPS2 RALY RALYL RAMP1 RANBP10 RANBP3L RANGAP1 RAP1A RAP1GAP RAPGEF1 RAPGEF2 RAPGEF4 RARB RASA1 RASD1 RASGEF1B RASGRP1 RASGRP2 RASGRP3 RASSF2 RBAK RBBP6 RBFOX1 RBFOX2 RBM25 RBM26 RBM39 RBM41 RBM5 RBMS1 RBMS3 RBPJ RCAN2 RCL1 RCOR1 REEP3 REEP5 RELCH RESF1 RETREG1 RETSAT REV1 RFC1 RFTN1 RGCC RGL1 RGS1 RGS2 RGS5 RGS9 RHBDD2 RHBDF2 RHOBTB3 RHOT1 RICTOR RIN2 RIN3 RIPOR2 RMC1 RMND5B RND3 RNF111 RNF114 RNF121 RNF13 RNF144A RNF144B RNF149 RNF150 RNF169 RNF180 RNF213 RNF216 RNF217 RNF24 RNMT ROBO2 ROR1 RORA RPL10A RPL13 RPS6 RPS6KA2 RPS6KA3 RPS6KC1 RPTOR RRBP1 RREB1 RSBN1L RSRP1 RSU1 RTN4 RUFY1 RUFY3 RUNX1T1 RXFP1 RYR2 SAA2 SAA4 SAFB SAFB2 SAMD11 SAMD3 SAMD4A SARDH SAT2 SAXO6 SBF2 SBNO1 SC5D SCAMP1 SCARF1 SCFD2 SCLT1 SCML4 SCN7A SCTR SCUBE1 SDC2 SDCCAG8 SDS SEC16A SEC23A SEC23B SEC24B SEC24D SEC31A SEC31B SEC63 SEMA4G SEMA6A SENP2 SENP5 SEPTIN11 SERBP1 SERINC5 SERPINA1 SERPINA3 SERPINF1 SESN2 SETD2 SETD3 SETD7 SF3B1 SFMBT2 SFRP1 SGCZ SGIP1 SGK1 SGMS1 SGSM1 SGTA SH3BP5 SH3KBP1 SH3RF1 SH3RF2 SH3RF3 SHANK2 SHROOM3 SHROOM4 SIDT2 SIGLEC1 SIK2 SIL1 SIMC1 SIPA1L1 SKAP1 SLAIN1 SLAMF6 SLAMF7 SLC10A7 SLC12A6 SLC12A7 SLC13A1 SLC13A5 SLC16A1 SLC16A10 SLC16A12 SLC16A2 SLC19A1 SLC1A1 SLC22A15 SLC22A23 SLC23A2 SLC25A21 SLC25A33 SLC25A4 SLC25A40 SLC27A2 SLC27A5 SLC27A6 SLC2A10 SLC2A13 SLC30A10 SLC31A1 SLC35D1 SLC38A2 SLC38A3 SLC38A9 SLC39A12 SLC39A13 SLC39A14 SLC40A1 SLC41A2 SLC43A1 SLC44A1 SLC44A5 SLC45A3 SLC47A1 SLC66A2 SLC6A1 SLC6A11 SLC71A1 SLC7A2 SLC7A5 SLC8A1 SLC9A2 SLC9A8 SLC9A9 SLC9B2 SLCO1A2 SLCO1B1 SLCO4A1 SLF2 SLMAP SLTM SLX4IP SMAD1 SMAD4 SMARCC1 SMC4 SMC6 SMG1 SMG6 SMPD4 SMTN SND1 SNRK SNTB1 SNTB2 SNU13 SNX27 SNX29 SNX3 SNX9 SOAT1 SOBP SON SORBS1 SORBS3 SORL1 SOX5 SOX6 SP100 SP140L SP3 SPAG1 SPAG9 SPAST SPATA16 SPATA6 SPATS2 SPATS2L SPDEF SPEN SPIDR SPON2 SPPL2A SPPL3 SPTBN1 SQLE SQSTM1 SREBF2 SREK1 SRGAP1 SRP54 SRPX SRRM2 SRRT SRSF3 SRSF4 SRSF5 SRSF6 SSH2 SSR1 SSR2 ST20-MTHFS ST3GAL1 ST3GAL4 ST3GAL5 ST6GAL1 ST6GALNAC3 ST7 ST8SIA4 STAC STAG2 STARD13 STAT3 STAT6 STAU2 STK10 STK17A STK24 STK3 STK38L STK4 STON2 STOX2 STRAP STRC STRN3 STS STT3A STX18 STX3 STX8 STXBP3 STXBP5 SUCLG2 SUGCT SULT1C4 SULT2A1 SURF4 SUZ12 SVEP1 SVIL SWAP70 SYBU SYF2 SYNDIG1 SYNE1 SYNE2 SYNE3 SYNPO SYNPO2 SYNRG SYTL2 SYTL4 SYTL5 TAB2 TACC1 TAF1 TAF11 TAF15 TAF1D TAGLN TANC1 TANC2 TANGO6 TANK TAOK1 TAOK3 TAP1 TASOR2 TASP1 TAX1BP1 TBC1D14 TBC1D16 TBC1D2B TBC1D4 TBC1D5 TBC1D8 TBC1D9 TBCK TBL1X TBL1XR1 TCAIM TCERG1 TCF12 TCF4 TCF7L2 TCN2 TDRD3 TDRP TEAD1 TECTA TEF TEKT1 TENM2 TENT2 TENT5C TESC TET2 TF TFDP1 TFG TFPI TGFBR2 TGM2 THADA THBS1 THBS2 THEMIS THRAP3 THRB THSD4 THSD7A TIA1 TIAL1 TIMP3 TLCD4 TLE1 TLE6 TLK1 TM9SF2 TM9SF3 TMCC3 TMED5 TMEFF2 TMEM117 TMEM120B TMEM131 TMEM132E TMEM135 TMEM181 TMEM25 TMEM255B TMEM259 TMEM39A TMEM51 TMOD3 TMTC1 TMTC2 TNFAIP2 TNFRSF10A TNFRSF11B TNFRSF25 TNFSF10 TNFSF4 TNIK TNRC6C TNS1 TNS2 TNS3 TOM1L2 TOP1MT TOP2B TOP6BL TOX TOX2 TP53I11 TP53I13 TPCN1 TPM4 TPP2 TRA2A TRABD2B TRAF7 TRAM2 TRANK1 TRAP1 TRHDE TRIB1 TRIM13 TRIM2 TRIM22 TRIM24 TRIM44 TRIM72 TRPC1 TRPM3 TRPM6 TSC22D2 TSC22D3 TSHZ2 TSHZ3 TSPAN15 TTC17 TTC19 TTC28 TTC3 TTI1 TTLL11 TTLL7 TTPA TUB TUBB2B TUBD1 TULP3 TULP4 TUT4 TUT7 TXNDC16 TXNDC5 TXNIP TXNRD1 TYK2 TYMP U2SURP UBAP2L UBASH3B UBE2D3 UBE2E1 UBE2E2 UBE2H UBE2L3 UBE2QL1 UBE3C UBL3 UBR1 UBR2 UBR4 UFD1 UGCG UGDH UGGT2 ULK2 UNC5D UNC93A UPP2 URB1 UROC1 USO1 USP15 USP22 USP24 USP3 USP36 USP37 USP43 USP47 USP7 USP8 USP9X UTRN UVRAG VAPA VASP VAV3 VCAM1 VCL VGLL4 VIM VMO1 VMP1 VNN1 VPS13D VPS26A VPS35L VPS37B VPS54 VSTM4 VTA1 VWA3B VWA8 VWF WAPL WARS1 WASF2 WASF3 WASHC4 WBP1L WDR11 WDR27 WDR43 WDR44 WDR7 WDR72 WIPI2 WNK1 WNK3 WNT9A WSB1 WWOX WWP1 WWTR1 XPR1 XRCC4 XRN1 XRN2 XYLT1 YEATS2 YLPM1 YME1L1 YTHDC2 YWHAE YWHAG YWHAH YWHAZ ZBED1 ZBP1 ZBTB11 ZBTB16 ZBTB20 ZBTB38 ZBTB7C ZC3H12C ZC3H7B ZCCHC24 ZCCHC7 ZDBF2 ZDHHC14 ZDHHC7 ZEB2 ZFAND3 ZFAND5 ZFC3H1 ZFP36 ZFP36L1 ZFPM2 ZFR ZFX ZFYVE16 ZHX2 ZHX3 ZMIZ1 ZMYND11 ZNF207 ZNF251 ZNF277 ZNF292 ZNF331 ZNF385B ZNF518B ZNF644 ZNF704 ZNRF1 ZNRF2 ZPR1 ZSCAN25 ZSWIM6 ZZZ3

Column: pwad039_suppl_supplementary_tables.xlsx-Table_S4-Unnamed_3
Genes (84): ACVR2A ADGRG5 ANGPT2 AXL CADM1 CD2 CD44 CD46 CD48 CD55 CD74 CD99 CDH1 COL11A2 COL12A1 COL14A1 COL16A1 COL1A1 COL1A2 COL24A1 COL26A1 COL27A1 COL3A1 COL4A1 COL4A2 COL4A5 COL4A6 COL5A1 COL5A2 COL5A3 COL6A3 COL6A6 COL8A1 COPA CSF1R DLK1 DLL1 EGFR EPHA2 EPHA3 EPHB4 ERBB4 FAM3C FGF7 FGFR1 FGFR2 FN1 GRN HGF ICAM1 ICAM2 IGF1 IL15 JAM2 LAMP1 MERTK MET NECTIN2 NGF NOTCH1 NOTCH2 NRG1 NRG2 NRG3 PDGFB PDGFRB PLA2G2A PLXNB2 PVR SEMA3E SEMA4A SPP1 TEK TGFB1 TGFB2 TGFB3 TNC TNFRSF10A TNFRSF10B TNFRSF11B TNFRSF1A TNFRSF1B TNFSF10 VCAM1

Column: pwad039_suppl_supplementary_tables.xlsx-Table_S4-Unnamed_4
Genes (52): ADGRE5 ANGPT1 APP BMP6 BMPR1A CD244 CD44 CD58 CD83 CLEC2D COPA DLK1 DLL4 EFNA5 EFNB1 ERBB4 FAM3C FGFR2 FGFR3 GAS6 GRN HGF IGF1R IL15RA IL1RN IL34 INHBE ITGAL JAG1 JAM3 KLRG1 LGR4 LRP1 LSR NECTIN3 NETO2 NGFR NOTCH1 NOTCH2 NRG1 NRG4 P2RY6 PDGFD PILRA PLXND1 RIPK1 SEMA4G SORT1 TEK TGFBR3 TNFSF10 XPR1

Column: pwad039_suppl_supplementary_tables.xlsx-Table_S5-Table_S5_List_of_genes_annotated_in_liver_disease-related_gene_sets
Genes (1057): ABCA1 ABCB1 ABCB11 ABCB6 ABCC2 ABCC8 ABCG1 ABCG2 ABCG5 ABCG8 ABHD6 ACACA ACACB ACAD8 ACADVL ACE ACE2 ACHE ACOX1 ACP1 ACR ACSL1 ACSL4 ACSM1 ACSM2A ACSM3 ACTB ACTN3 ACVR1C ADA ADAM11 ADAM19 ADAM28 ADAMTS18 ADCY5 ADIPOQ ADIPOR1 ADIPOR2 ADM ADRA1A ADRA2A ADRA2B ADRB2 ADRB3 AFM AFP AGA AGER AGRP AGT AGTR1 AGTR2 AHI1 AHR AHSG AIP AKR1B1 AKR1C3 AKT1 AKT2 ALAS2 ALB ALDH1A2 ALDH2 ALDOA ALOX5 ALOX5AP AMH AMPD1 ANGPT1 ANGPT2 ANGPTL3 ANGPTL4 ANGPTL6 ANGPTL8 ANK2 ANPEP APLN APLNR APOA1 APOA2 APOA4 APOA5 APOB APOBEC1 APOC1 APOC3 APOC4 APOE APOH APOL1 APOL6 APOM APP APRT AQP7 AR ARCN1 ARHGEF12 ARHGEF3 ARHGEF7 ARID4B ARL15 ARPC3 ARR3 ARSA ARSB ARTN ARV1 ASIC2 ATF3 ATF4 ATF6 ATG7 ATM ATP12A ATP2A2 ATP6AP2 AVP AZGP1 BAX BCAR3 BCHE BCL11A BCL2 BCL2A1 BCL7B BDKRB2 BDNF BEST1 BGLAP BHLHE40 BMAL1 BMI1 BRAF BRAP BRCA1 BRD2 BRINP3 BSG BTK BTN2A1 BUD13 C1QTNF5 C3 CA10 CAD CADM1 CADM2 CALCR CALR CAMK2B CAMK2N1 CANX CAPN10 CAPN5 CASP1 CASP12 CASP3 CASR CAT CAV1 CAVIN3 CBFA2T2 CBLL2 CBLN2 CCDC6 CCDC63 CCHCR1 CCL11 CCL2 CCL22 CCL4 CCL4L1 CCL4L2 CCL5 CCN1 CCND1 CCND2 CCR2 CCR4 CCR5 CCT4 CD14 CD163 CD34 CD36 CD38 CD40 CD40LG CD59 CD5L CD68 CD69 CDAN1 CDC42 CDH13 CDH18 CDKAL1 CEBPA CEBPD CELA2A CENPX CES1 CETP CFB CFL1 CFLAR CFTR CGA CHAF1A CHDH CHEK2 CHGA CHI3L1 CHPT1 CIDEA CIDEC CIITA CLCA2 CLDN10 CLEC16A CLN3 CLOCK CLPP CLU CMKLR1 CNBP CNR1 CNTN2 CNTN3 COL11A2 COL5A2 COLEC12 COMT COX4I1 COX5A COX8A CP CPOX CPT1A CPT1B CPT2 CRAT CREG1 CRH CRP CRTC2 CRY1 CRY2 CSF2 CSF3 CST3 CST7 CTBP1 CTCF CTF1 CTLA4 CTNNA3 CTNNB1 CTSC CTSS CUL4B CUL7 CX3CR1 CXADR CXCL16 CXCL5 CXCL8 CXCR4 CXCR6 CYBA CYBB CYP11B2 CYP17A1 CYP19A1 CYP21A2 CYP24A1 CYP2C19 CYP2R1 CYP3A4 CYP3A5 CYP46A1 CYP4F2 DAG1 DBNL DBP DDIT3 DDR2 DDX5 DECR1 DHODH DHX16 DIO2 DMD DNMT1 DPP4 DRD1 DRD2 DUSP9 DYM DYRK1B EDC4 EDN1 EGFR EHMT1 EIF2AK3 ELK3 ENAH ENHO ENO2 ENPP1 ENTPD1 EPHB1 EPHX2 EPO ERBB4 ERFE ERN1 ESR1 ESR2 ETV3 F11R F2 F2R F2RL1 F5 F9 FAAH FABP1 FABP2 FABP3 FABP4 FADD FADS1 FADS2 FAIM2 FAM3B FAS FAT1 FBN1 FBN2 FBRS FBXO8 FFAR1 FFAR4 FGF19 FGF21 FGF23 FGFBP3 FGR FKBP4 FKBP5 FLAD1 FLNA FLT1 FNDC5 FOLH1 FOLR1 FOSL1 FOSL2 FOXA2 FOXC2 FOXO1 FRMD6 FST FSTL3 FTO FUNDC1 G6PC2 G6PD GABPA GADD45G GAL GALNT2 GALP GAS6 GBA1 GC GCA GCG GCGR GCK GCKR GCNT2 GDE1 GDF15 GDF2 GDF5 GFAP GGT1 GGTLC3 GH1 GHRL GHSR GIP GIPR GJA8 GLP1R GLRX2 GLS2 GNA12 GNAS GNAT3 GNB3 GNE GNPDA2 GORASP1 GOT1 GOT2 GPBAR1 GPER1 GPI GPN1 GPR119 GPRC6A GPT GPX1 GPX3 GRAP2 GRK2 GRN GSK3B GSR GSS GSTK1 GSTM1 GSTO1 GSTT1 GUCA2A GYS1 H6PD HADH HAMP HBA1 HBEGF HCRT HDAC11 HDAC3 HDAC7 HECTD4 HFE HGF HHEX HLA-DRB1 HMGA1 HMGB1 HMGCR HMOX1 HNF1A HNF1B HNF4A HOXA5 HP HPGDS HSD11B1 HSD11B2 HSP90AA1 HSP90B1 HSPA14 HSPA4 HSPA5 HSPB1 HSPB2 HSPB3 HSPB8 HSPD1 HSPG2 HTR2A HTR2C IAPP ICAM1 IDE IFI30 IFNA1 IFNA13 IFNG IGF1 IGF1R IGF2 IGF2BP2 IGF2R IGFBP1 IGFBP2 IGFBP3 IGFBP5 IGFBP6 IL10 IL13 IL15 IL17A IL17D IL18 IL1A IL1B IL1RN IL22 IL23A IL25 IL27 IL32 IL37 IL4 IL6 IL6R IL6ST IL7 INPPL1 INS INSIG1 INSIG2 INSR INTU IRAK3 IRF1 IRF2BP2 IRS1 IRS2 IRX3 ITGAX ITGB4 ITM2B JAK2 JAK3 JPH3 JUN KAT2B KCNB1 KCNJ11 KCNJ13 KCNJ5 KCNQ1 KCP KEAP1 KIDINS220 KITLG KL KLF14 KLF7 KLHL1 KLK3 KLKB1 KLRG1 KMT2A KNG1 KRT16 KRT18 KSR2 LANCL2 LBP LCAT LCN2 LCT LDLR LECT2 LEP LEPR LGALS2 LGALS3 LIMK2 LIPA LIPC LIPE LIPG LMNA LNPK LOC102723407 LOC102724197 LOXL2 LPA LPIN1 LPL LRP1 LRP2 LRP5 LRP6 LRPAP1 LSM3 LTA LTA4H LTC4S LUM LYZ MAP2K2 MAP6 MAPK11 MAPK14 MAPK3 MAPK8 MARCHF1 MARCKS MARK1 MARK4 MAX MBOAT7 MC3R MC4R MCAT MCL1 MCPH1 MED13 MEFV MEPE MET METTL2B MFAP1 MFRP MGLL MIF MKKS MKRN1 MLH1 MLXIPL MME MMP1 MMP2 MMP8 MMP9 MOK MPO MRC1 MROH2A MSC MSH2 MT-ATP6 MT-CO2 MT-CYB MT1B MTHFR MTM1 MTMR9 MTNR1B MTOR MTRR MTTP MUL1 MUSK MYD88 MYDGF MYL2 MYLIP MYO10 MYO16 MZB1 NAAA NAMPT NANS NARS1 NBR1 NCOA2 NDUFS3 NEDD4L NEIL1 NFATC3 NFE2L2 NGF NLRP12 NLRP3 NLRX1 NME7 NMUR2 NOD1 NOD2 NOS2 NOS3 NOX4 NPC1 NPEPPS NPPA NPY NPY1R NPY5R NQO1 NR0B2 NR1D2 NR1H2 NR1H3 NR1H4 NR1I2 NR1I3 NR3C1 NR3C2 NR4A1 NRG4 NRIP1 NRP1 NUCB2 NUSAP1 OCLN OGA OGG1 OLR1 OSBP OSBPL10 OSBPL11 OSM P2RX4 P2RX7 P2RY1 PARL PARP1 PAX6 PC PCK1 PCK2 PCSK1 PCSK9 PCYT1A PDE3B PDE4A PDGFRB PDHA1 PDIA4 PDK4 PDLIM5 PDX1 PDZK1 PECAM1 PER2 PGR PHF2 PIK3CA PIK3CB PIK3CD PIK3CG PIK3R1 PIK3R2 PIK3R3 PIK3R4 PITX3 PKD1 PKM PLA2G2A PLA2G4A PLA2G6 PLA2G7 PLAG1 PLCB1 PLCB4 PLCG1 PLD2 PLG PLIN1 PLIN4 PLTP PNPLA2 PNPLA3 POC1A POLR2D POMC PON1 POU6F2 PPARA PPARD PPARG PPARGC1A PPARGC1B PPIB PPID PPIF PPIG PPP1CA PPP1R12C PPP1R13B PPP4R3B PRDX4 PRDX5 PREB PRKAA1 PRKAA2 PRKAB1 PRKAR1A PRKCA PRKN PRL PRLH PROK2 PROS1 PROX1 PSAT1 PTCD1 PTCH1 PTEN PTGDS PTGES2 PTGS2 PTH PTPN1 PTPN2 PTPRN2 PTX3 PYCARD PYY QRFP RAB3D RAC1 RAC2 RAG1 RAI1 RALYL RAPGEF5 RAPSN RARRES2 RBM45 RBP4 RDH5 REG1A RELA REN RENBP RET RETN RETSAT RFC2 RGS2 RIN2 RIPK2 RNASE1 RNASEL RNF10 ROCK2 ROM1 ROR1 RORA RORB RREB1 RXRA RYR2 SAA1 SALL1 SAT1 SCAP SCARB1 SCD SCG3 SCLY SCNN1A SDC3 SELE SELENBP1 SELENOP SELENOS SELP SELPLG SERPINA1 SERPINA6 SERPINB2 SERPINE1 SERPINF1 SERPINF2 SESN2 SFRP1 SFRP5 SGK1 SGSM3 SH2B1 SH3BP4 SHBG SIDT2 SIK1 SIK3 SIRT1 SIRT2 SIRT3 SIRT7 SLC14A2 SLC16A1 SLC17A5 SLC22A12 SLC25A37 SLC27A1 SLC27A4 SLC27A5 SLC27A6 SLC2A1 SLC2A2 SLC2A4 SLC2A5 SLC2A9 SLC30A10 SLC30A8 SLC33A1 SLC35A2 SLC35D3 SLC39A13 SLC3A1 SLC4A4 SLC5A1 SLC5A2 SLC6A15 SLC6A2 SLC6A4 SLC6A8 SLCO1A2 SLCO6A1 SMAD2 SMAD3 SMAD4 SMAD7 SNAI1 SNAP25 SNRNP70 SOCS3 SOD1 SOD2 SOST SP6 SPAG8 SPATA31H1 SPC25 SPG7 SPINK1 SPINK4 SPNS1 SPP1 SPRED2 SPTBN1 SPTBN5 SPX SQSTM1 SRD5A2 SREBF1 SREBF2 SSB SSRP1 SST ST3GAL4 STAP2 STAT3 STEAP4 STIM1 STK11 STK39 STRA6 STS STX2 SUCNR1 SULT1E1 SYCE1L SYP SYT1 SYVN1 TAC1 TAS2R13 TAS2R38 TBC1D9 TBL1X TBL1XR1 TBL1Y TBX5 TBXAS1 TCF7L2 TFAM TFAP2B TFE3 TFEB TFR2 TGFB1 TGFB2 TGFB3 TGFBR1 TGFBR2 TH THBS1 THRSP TIMP1 TIMP2 TLE5 TLR2 TLR4 TLR5 TM6SF2 TM7SF2 TMBIM4 TMEM18 TMEM258 TNF TNFRSF11A TNFRSF11B TNFRSF1A TNFRSF1B TNFSF12 TNFSF12-TNFSF13 TNFSF14 TNMD TNS2 TOB1 TOMM40 TP53INP1 TPD52 TPH2 TPM1 TPO TRIB1 TRIB3 TRIM13 TRIM37 TRIM72 TRPC1 TRPC6 TRPM5 TRPM8 TSLP TSPAN31 TTLL5 TTR TUB TXN TXNIP UBE2E2 UBE2O UBL5 UCP1 UCP2 UCP3 UGGT1 UGT1A1 UGT1A10 UGT1A3 UGT1A4 UGT1A5 UGT1A6 UGT1A7 UGT1A8 UGT1A9 UMOD USF1 UTS2 UTS2R VCAM1 VDR VEGFA VEGFB VIP VIPR2 VPS51 VTN VWF WDHD1 WDR48 WFS1 WIPF1 WNK1 WWOX XBP1 XDH XPR1 XRCC4 ZBED3 ZBTB16 ZBTB7C ZFP36 ZGLP1 ZNF410 ZNF512 ZNF98 ZPR1
